Paper: PMC10728019 (part 3 of 3)
Gene lists read by software from the paper's tables and supplementary files (Rummagene). Names were converted to human gene symbols, whatever the organism studied; row order is not kept.

Column: CAS-114-4732-s011.xlsx-Table_S13-Unnamed_10
Caption: enriched with the expression of EMT, invasion, and metastasis gene signatures (Figure 2A, Table **S13**)  Table S13  Click here for additional data file
Genes (72): KIFC1, NCAPG, KPNA2, RAN, FANCD2, TK1, KIF14, NUSAP1, CCNB2, KIF11, UBE2C, SACK1E, KIF2C, CKS2, PRC1, B2M, IQGAP3, SMC4, DEK, BCL2L12, BIRC5, PTMA, DLGAP5, KIF23, F2RL2, HMGB1, PTTG1, SHCBP1, MT2A, HMGN2, MKI67, PSME2, ANLN, PSRC1, RRM2, ECT2, DEPDC1, MAD2L1, STIL, BUB1, CCNA2, TRIP13, KIF22, PLK1, NCAPD2, CDKN3, TACC3, TPX2, H2AZ1, TOP2A, CKS1B, AURKA, HMGB2, CYP2W1, ALDH3A1, CDK1, ARHGAP11A, KIF20A, PSMB9, CDCA3, CDC20, CENPW, DTYMK, MELK, GTSE1, HJURP, DDX39A, H2AZ2, TUBA1B, KNSTRN, CENPF, CCNB1

Column: CAS-114-4732-s011.xlsx-Table_S13-Unnamed_11
Caption: enriched with the expression of EMT, invasion, and metastasis gene signatures (Figure 2A, Table **S13**)  Table S13  Click here for additional data file
Genes (62): LDHB, PPP1R15A, SLIRP, SLC47A1, FAM111B, GSTM3, SLC7A11, CD59, AKR1B1, TMEM14A, MSH6, INHBA, B2M, ETFB, NHERF1, C1QBP, EPCAM, UGT1A10, SCML2, PNPLA3, MSH2, NQO1, TXN, AKR1C1, IER2, EIF5A, PGD, AKR1C2, DUSP1, PSMD11, SNRPB, HNRNPD, SNRPG, ICAM1, TNFAIP3, NDUFB9, MYL12A, CENPN, HLA-B, TALDO1, H2AZ1, C1R, AKR1B10, THOC3, GINS1, RND3, MIF, FREM2, CXCL3, HSPE1, JUNB, FXYD3, PLAUR, PRDX1, KRT7, GPRC5A, CXCL1, CXCL2, ZFP36L1, SNRPE, TXNRD1, MXD1

Column: CAS-114-4732-s011.xlsx-Table_S13-Unnamed_12
Caption: enriched with the expression of EMT, invasion, and metastasis gene signatures (Figure 2A, Table **S13**)  Table S13  Click here for additional data file
Genes (960): ANKS4B, C12orf76, ACVR1C, LEPR, HAVCR2, POTEE, NUP37, KCNA7, ZIM3, CTAGE4, ZC3H4, SF3B1, TIFA, CBLL1, DMC1, NCOR1, ME1, THYN1, TACO1, CCBE1, PINLYP, ATF2, CABP4, APOL1, VSTM4, SLC25A53, AKAP5, RASD1, ABCC5, CXCL3, ABAT, NANOG, EID3, ZNF18, GPC3, UBA52, NUDT12, GNE, TCF4, ALDOC, KCNH6, XRCC2, GLIPR1L2, ATRX, ZNF703, ZBTB3, IDH1, SET, QPCTL, PIN4, ZHX2, SLC5A5, TBXA2R, ZNF554, TAT, CREG1, AFTPH, FAT3, MS4A10, UGDH, SPAG7, C11orf71, CASP3, ZNF10, ACTR6, FAM216A, SFTPB, MMP11, DPY30, FTL, RBMX2, SFN, LRRN4CL, PDE6A, SPDYE1, TIPE1, AP4S1, WDR89, TSPAN6, PPIG, ZSCAN30, RAB20, ARMCX3, CETN3, DGUOK, APH1B, STAU2, STRN3, MSH6, PLIN3, ZNF665, CSTF3, PRDM7, C21orf91, ASB11, TMT1B, SEC14L4, NCMAP, PRDM15, NLRP8, GRM6, NEK5, ANXA2R, CHCHD10, PCBD1, SYNPO2L, ZKSCAN3, GLRX2, HNRNPL, ZNF462, AKR1D1, SLC6A4, ADH7, STX1B, TNS4, ZSCAN22, EXD1, SLC25A6, SP3, RAB18, PSME3IP1, LRIG1, ETFB, TLCD2, PRKX, CLDND1, ARID4B, KLHL15, MSI1, NRIP3, PCSK5, HMGCS1, CHAC2, RANBP6, MEFV, PABIR1, DDIT3, ENSA, PPAT, ST8SIA4, USPL1, EGR1, OR7D2, FXYD3, HSD17B8, ENTPD5, ARGFX, MLLT11, CCR6, HDDC3, TMEM216, TDP2, CABYR, LYSET, VPS37B, ZNF738, H4C8, SHOX, ZNF471, CCDC170, ATG4C, GDPD1, VKORC1L1, ATP6V0E2, ZNF146, ICA1L, MGAT4A, SPDYE5, H2BC21, ABCC9, CCL22, HOXB7, ORMDL1, SNRNP35, VCAN, TMEM143, EHD2, POTEM, SAGE1, DZIP1L, ETNK1, GP2, IPMK, AVPR1A, IL11, SNW1, MRPL42, TAGLN2, ZBTB41, WBP1, SPIB, CHRNA5, NDUFS6, JUND, SLC36A2, NIPSNAP1, SLC7A11, INSR, SV2A, BCAN, PNMA2, FUT9, ASB2, PWWP2A, MYOM3, TMEM9, ELMOD1, GALC, ABHD3, RPS6KA6, PDIK1L, BCL2L15, SEC22B, SCN11A, GOSR1, ADHFE1, IFITM3, SPIN2B, NUCB2, RNF157, MKRN3, DIPK2B, TFAP2C, TMTC3, DGKB, CCDC142, CUBN, POU5F1, CRKL, VSIG10, ZFP62, CBX2, SLCO3A1, NHSL1, HHEX, HTATIP2, GNG4, METTL18, KRT6B, KLHL31, MPHOSPH6, RBM6, KRT6C, MRPS14, H4C12, GNAS, SPRED1, DUXA, ZNF275, BHMT2, VMA22, KRT14, TSLP, ORAI2, RAB42, MS4A7, AGR2, PAN3, PRAME, SHISA9, IVD, UBA6, ZFP42, TNFSF14, FZD7, COX20, NTF4, KRT6A, TALDO1, MYH11, MPP4, FUT6, GTF3C5, TOB1, HSPB3, KLB, CCDC167, SLC4A1, SAMD12, HUNK, CYP2B6, NTRK2, H4C11, LYZ, ABCC1, ZNF57, EPHA10, KLHL11, ISCA2, BRIX1, ZNF713, SLC16A12, SNRPG, PRR23C, TRA2A, ZNF200, TRIM45, CARD16, SAA2, MIS18A, PIGP, U2AF1L4, NRXN3, DNAL1, OTUD6A, MRPS30, SULT1A1, RPL17, EFCAB11, AIPL1, SNTN, RBMX, SMIM17, ZYG11A, MAP1B, CD209, RNF125, CDK17, ZNF716, LMOD3, ZNF622, SOX2, ZNF264, DNAJB4, ZBTB18, ZNF567, RALB, PBDC1, CYP20A1, ABCB5, GSTA4, CACNG8, EPM2AIP1, PGPEP1, A4GALT, NUGGC, CCDC59, NLRC3, DND1, AKR1C2, VENTX, NFE2L2, CD96, GPR12, CYYR1, MAGEB10, GCHFR, GPR37L1, TM7SF2, LGALS8, FZD2, YTHDC1, SLCO1A2, ACVR2A, ORC4, ZNF835, SPAG6, RAB3B, RAB12, SLC39A11, DIPK2A, SLC4A8, VPS72, ARL4A, ST6GAL2, FZD10, CLEC19A, GPR78, TRIM29, FAM124A, ZNF865, OPHN1, VSIG1, UPRT, PDE4B, HLA-B, GARNL3, HTR1D, HMOX1, GREB1, HOXA3, SLC24A4, DPF2, H2AJ, MDK, ZBED11, PPM1K, CYP4F11, XPOT, CD300LG, FGB, MC1R, VWA5A, TRO, DDX5, SLC25A34, OARD1, MAP1LC3C, ATP2B1, INMT, XPNPEP3, CCL5, WASF1, MS4A2, HCAR1, TRIM58, SLC35G1, DPYSL5, RASSF9, ZNF681, KIF18B, SPESP1, HNRNPH2, ZNF829, POR, CLDN8, PNN, STAC2, ZNF527, AICDA, U2SURP, TAF13, SLC7A14, CLIP4, COMMD1, HLA-C, ZNF329, HSD17B13, RGPD3, IP6K2, GJC1, ZNF483, WDR59, ZNF555, PRELP, ACSL1, RUFY3, PLCB4, KRTCAP3, POLH, GPLD1, PHETA2, HTRA4, USP30, ODF2L, IRX2, ZNF619, NYAP2, SNRPE, PSMD11, PIWIL3, ZSCAN5A, WDR12, RBM8A, ZNF69, DHCR7, H1-0, AEBP2, ZNF491, HRH4, SHISA4, SLC9A4, TSEN15, GCSH, DDX51, IRF2BPL, LGR6, COX6B2, INSIG1, ZNF667, RPS27, RNF222, UGT1A6, NEMF, CCDC30, FFAR2, MAN1A1, ZNF512B, NOPCHAP1, AARD, KCNJ11, SIGLEC8, DAND5, C1orf35, ZNF7, BOLA3, PEX11G, TIA1, ENO1, C1orf53, OR11A1, TNFRSF9, OTX1, C17orf100, FCAR, KBTBD12, SACK1D, LDB3, RHD, SLCO1B3, AP1S3, GFOD1, PFDN4, NMNAT1, FAM227A, SIGLEC10, KCNJ5, ZFP1, TPD52, TXN, EAPP, ATAD3C, TMEM170A, CYP1A2, ZNF300, ZC3H6, CLEC11A, ITGAL, TMEM38B, TMEM170B, VAMP2, SCAI, RFFL, COA6, POLR2C, ZNF626, FBXO11, TMEM60, BID, RNF166, NSUN3, MOGAT3, CDC26, FGF12, ICMT, HOXD11, TLR10, CBR3, MYLK3, ABCA9, TMEM212, ZNF652, GPX2, TK2, NAMPT, HYAL4, SLC22A17, H3-3B, RNF24, PRAF2, FEZ1, GFRAL, PTGR1, ATCAY, RAP1GAP, MAGEA3, CA5B, IST1, NPFFR2, CIRSR, H2AC17, HSBP1, B3GNT6, LAGE3, LAIR1, ZNF189, ZNF850, RCHY1, LAMC2, GPN3, LYPLAL1, CNNM3, SPRED2, C20orf203, RPP40, RAD52, FTH1, ERVV-1, ASPH, PATE4, DYNAP, HOXA7, IKZF3, L2HGDH, SLC28A2, CHCHD5, AFF3, PPIA, ULBP1, TSPAN7, PRKRA, ASB16, MDP1, ZNF662, GSG1, NUDT7, SUMO1, MSH2, TMEM92, SPRED3, ZNF99, KCNE4, RSF1, BNIP3L, XPA, TLR7, SCML4, ANP32E, EPCIP, NOS1AP, GSTM1, SMYD4, DNAJB14, ACBD7, ADRA1A, RMND5A, CD84, ISOC1, FUCA1, SMYD3, LYSMD1, FAM220A, ALDH3A1, TMEM236, HHLA2, ASF1A, TXNRD1, BCAS1, ZSCAN31, HLA-A, UGT8, MRO, YIPF4, FOXN2, KLF9, ADAMTS4, CMC4, HOXD9, AQP6, ACYP2, TM4SF1, ZNF473, TMEM14A, BOLA1, PGD, RSAD2, GSTM3, LPAR1, OXSM, CTSB, HDIP1, TPRG1, MUC4, LRRC25, DGKG, MLANA, ABHD10, NHERF1, H2BC9, SLC2A3, ACSL6, LMX1B, XKR9, C1orf56, PLEKHA8, TMTC4, PCDHA9, BLNK, LIN9, CBX4, PIWIL2, EPS8, SPATA2L, NPR3, PSMD7, PGCKA1, CD9, SMO, LENG1, GIGYF1, LSM10, PTGIS, NLRP12, CEACAM5, PPP1R21, DIAPH2, SMAD3, PTPRO, ZNF737, RIT1, CDADC1, RING1, NSF, COX18, C9orf72, ZNF486, PTPRS, TLCD5, F8A1, DNAAF6, ITGB8, TARBP1, METTL21A, ZBTB9, PVRIG, CAB39L, GALNT4, USP10, RNF113A, H2BC5, FLVCR1, SNRNP27, EPPIN, TADA1, PECAM1, CSTF2, KLHDC2, ZNF490, ALDH6A1, S100A2, MED28, CYP4V2, FGF5, GLRX, HSPA6, TRIM32, RBM39, FASTKD3, C1orf74, MAP1LC3B2, H4C3, SPTSSA, ZC3H12D, GATAD1, BDNF, HNRNPH1, SLC14A2, DUSP11, DMBX1, DBI, OBI1, ZFP14, TNFSF13, FLT4, SCN9A, SIX4, SERPINB1, ALCAM, FLG2, BAZ2B, THOC3, MANEAL, ZNF793, PRND, ADIPOQ, LAMTOR4, ACTG1, AGMAT, LRRC2, ZNF550, CLEC4E, TRAPPC6A, KRT10, IFT27, LDHA, FASTKD5, CRYBB2, LUC7L3, MDM4, DLX6, SULT2A1, SS18L2, TNFAIP8, TIPIN, TMEM213, GSDMC, MACIR, NTPCR, TUB, RBAK, TSTD3P, C2orf68, TMEM130, FUNDC1, IMPG2, TSPAN13, ZMAT5, SLC14A1, BRD3, ETAA1, C18orf54, POTEF, FBXO27, FBXO46, F5, GOLGA8A, CFAP68, PCDH11X, IL23R, PABIR3, MSC, TNF, TBX3, AS3MT, AXIN2, MANEA, EHBP1, PYCR2, DCDC2, P4HTM, AMZ2, ZFR, NME4, UGP2, TLCD4, MNAT1, PPP1CB, IL17RD, ATP1B4, EPRS1, G6PD, ZNF438, NPHS1, TIMM8A, CEACAM8, MAB21L3, AFMID, NR2F6, EPCAM, ZNF80, BRD10, RBM3, TLCD1, ZNF677, KRT5, BCL11A, ZBTB33, ZNF114, HSD17B12, PRPSAP2, GSN, MDH1, RUNDC1, PIR, ACOT2, KLRD1, ZNF580, TTC5, SDAD1, CDHR3, WEE1, GEMIN6, MZF1, CWC22, MED7, NWD1, RBM43, KRT8, GSKIP, MOG, NOL3, TFRC, GNAT2, SULT1A2, STEAP1, GRAMD4, TMEM218, SLC26A4, PTDSS1, B3GNT2, ERAP2, PRKACA, ATRAID, JAKMIP2, ZBTB8A, IAPP, PDP2, BBS5, CKLF, SPATC1L, LBR, ZNF174, AVL9, NKRF, PCDH11Y, TTC9C, COMMD7, CHST6, SGSM1, PUM2, CAMKK1, NUDT14, TBCC, NQO1, SRL, SSB, ITPRID2, IRGQ, CCDC121, PCMTD2, PLCXD1, THTPA, MRPL33, PLA2G4B, DLX5, A1BG, ALOX12, DDAH1, CTCFL, TRPV1, H3C10, OGFRL1, ARMCX6, CHRM3, CDK5RAP2, IL10, RNASEL, SEMA6D, DNAJC22, ZNF638, LRRC27, ACTB, ZNF226, PBOV1, PPEF2, WDR17, IRS2, WNT5A, GPR82, SMIM13, HNRNPA3, PTCHD4, ACP6, IL12RB1, AKR1C1, RASGRP4, L1TD1, PRPSAP1, SLAMF6, LIN28A, MBOAT1, DCX, SOX4, KIAA1210, HIF3A, ASTN2, SFMBT2, LDLRAD1, FGD3, KNTC1, ENTPD1, TMPRSS11B, ZBED4, PCDHB2, XPO1, CRX, SLC35F1, SPC25, CNFN, SRGAP2C

Column: CAS-114-4732-s011.xlsx-Table_S13-Unnamed_13
Caption: enriched with the expression of EMT, invasion, and metastasis gene signatures (Figure 2A, Table **S13**)  Table S13  Click here for additional data file
Genes (100): PTK7, P3H2, RABAC1, C1S, ACTN1, PLOD2, LAMC2, TPST1, CXCL14, ANXA5, DKK3, ARPC1B, LAMA3, TGFBI, HERPUD1, IGFBP7, FHL2, PSAP, FSTL3, SERPINH1, SLC39A14, SEMA3C, GSDME, LAMB3, LGALS1, PTHLH, CAVIN3, PSMD2, EMP3, COL17A1, BMP1, MT2A, ECM1, ACKR3, SEC13, NMRK1, TNFRSF12A, MMP1, MMP2, CAV1, P4HA2, ITGA6, SERPINE2, F3, GJA1, TAX1BP3, TAGLN, CDH13, IL32, SLC31A2, PRSS23, ANXA8L1, MMP10, ITGB1, ESYT1, MAGED1, COL1A1, TPM4, CALU, SLC38A5, GALNT2, TNC, NAGK, DHRS7, THBS1, CD63, IGFBP3, MYH9, CD99, TPM1, COL5A2, VIM, MAGED2, PDPN, PDLIM7, SERINC1, FSTL1, DSG2, HTRA1, EXT2, LTBP1, COPB2, SERPINE1, STON2, MFAP2, ITGB6, COL4A2, INHBA, TMED9, FKBP9, OCIAD2, ITGA5, SLC7A8, FRMD6, APP, TIMP3, TNFRSF6B, MPZL1, PLOD3, PLAU

Column: CAS-114-4732-s032.xlsx-C0_Cell-type_signatures-Unnamed_1
Caption: fetal lung squamous epithelial cells and fetal stomach squamous epithelial cells (Figure 2F, Table **S14**)  Table S14  Click here for additional data file
Genes (110): CKS2, EZR, NEDD8, ARPC1B, PTPN2, FEZ1, EGLN3, PCLAF, CHMP1B, CRIP2, STMN1, FGFBP1, JPT1, KRT18, ANP32B, BRI3, TPI1, ENO1, MTAP, TPPP3, CKB, CTNNAL1, CLIC1, SNX6, ACP1, PRSS3, MTCH1, NDUFA8, HSPA2, PSMA7, CDKN2A, CAV2, RPL24, CDK6, PTGS2, MMP1, RPA3, AREG, NDUFV2, PSMG2, CLTA, TMSB10, TMOD3, PSMA6, PTHLH, MIMS1, TNFRSF12A, TYMS, MRPL41, S100A10, DAD1, FKBP1A, FST, PLAU, CLMB, MRPL52, RNMT, PSMB7, SMS, CCND2, TUBB6, SF3B6, TMSB4X, CIB1, CRIP1, ZDHHC12, RAB31, ANXA2, TSC22D1, MYL12B, H2AX, PLEK2, RHOC, MT1X, FOS, CXCL8, MT2A, NTMT1, KRT17, NAPG, LGALS1, SNRPB, TOMM5, C12orf75, SIVA1, RPL39L, VAPA, BAG1, RPL7A, GLO1, ITGB4, PALM2AKAP2, PKM, UBE2C, DUSP6, CAV1, IGF2BP2, KRT8, TGFBI, SET, HSP90AA1, F3, POLE4, ZCRB1, SEC61B, METRN, TMEM106C, PHLDA1, MT1E, MYL12A

Column: CAS-114-4732-s032.xlsx-C1_Cell-type_signatures-Unnamed_1
Caption: fetal lung squamous epithelial cells and fetal stomach squamous epithelial cells (Figure 2F, Table **S14**)  Table S14  Click here for additional data file
Genes (218): ADAR, SCD, EPSTI1, DKK3, ISG15, DDX60L, NDUFA13, SPTBN1, SLC7A1, PSME2, CAVIN1, PLEC, NDUFS6, PARP14, SMC4, OAS3, INF2, TIMP1, CCDC85B, IFIT3, SLC16A1, CLCA2, HSPH1, CLSTN1, RNF213, PRKDC, CTSV, SYNE2, PAICS, EIF4G1, LAMB3, CMPK2, CENPF, HSP90B1, STAT1, CXCL9, MKI67, TMEM160, IFI44, IFIT2, SAMHD1, HLA-C, CDKN2A, LAMA3, TPM2, TAPBP, AREG, INHBA, LAP3, LY6E, CD74, EREG, GBP5, CD276, HLA-A, NFKBIA, ADIRF, P4HB, CALR, HLA-DRB1, KIF5B, SERPINE2, LGALS1, MDK, HLA-DQB1, HMGN2, CFH, FOXM1, TUBA1B, ITGB4, HTRA1, OAS1, TAP1, SLC3A2, HLA-DRA, TNC, ITGB6, TAP2, IFIH1, TPX2, VIM, PSMC3, DDX60, CANX, ATP2A2, GBP4, MTDH, ARL4C, SDC4, ITGA2, CKAP4, HLA-B, UQCRC1, VARS1, HSPA5, MAN1B1, DSP, CD44, ACP2, IFIT1, WARS1, RAD21, APOL6, EIF2AK2, OASL, AP2B1, PDIA6, HLA-F, S100A13, EIF4G2, CKAP5, PDIA3, TMTC3, ITGA6, UHMK1, NICOL1, KIF20B, HNRNPA2B1, LTBP1, IFI44L, IFI16, CXCL10, LAMTOR1, PRNP, TYMP, NIPBL, APP, B2M, DSG3, SLC38A2, COL17A1, SLFN5, CXCL11, RHOD, TRIM22, NUDT1, COLGALT1, EFNB1, ITGB1, C12orf75, DEK, NUCKS1, BRMS1, PDIA4, NOP56, SLC38A5, TM9SF3, DST, DSC3, NPTN, PTPRZ1, MX1, DSG2, ECM1, SERINC2, IFI6, C1S, THBS1, HLA-E, ATF4, OAS2, GRN, LAMC2, HERC6, BSG, RRBP1, LGALS3BP, RIGI, C1R, FGFBP1, TMPO, IGFBP6, TNFSF10, ISG20, MRPL12, C6orf62, NEK7, SERPING1, HMGB2, KTN1, CDH3, HERC5, GADD45GIP1, IGFBP7, CSPG4, CENPE, TARS1, NOLC1, TUBB, CCL5, ANLN, KRT15, CLTC, FOSB, SAMD9L, EEF1D, ASPM, LSR, IFI35, ITGA3, HNRNPU, LMNA, SCYL1, HNRNPDL, STAT2, PSMB8, EMP3, TNS4, TOP2A, RPS4Y1, RSAD2, HNRNPD, BST2, FAT1, GBP1, MMP13, SLC1A5, APOL1

Column: CAS-114-4732-s032.xlsx-C8_Cell-type_signatures-Unnamed_1
Caption: fetal lung squamous epithelial cells and fetal stomach squamous epithelial cells (Figure 2F, Table **S14**)  Table S14  Click here for additional data file
Genes (88): S100A7, RHCG, CASP14, RAB38, CALML3, IVL, KRTDAP, GBP6, IL36RN, PERP, KLK12, S100A12, PI3, CTNNBIP1, LGALS7, SPRR2D, JUP, IL36G, HSPB1, FABP5, HOPX, KRT75, GLTP, SCEL, CALML5, UPK3BL1, ALDH3B2, ARLN, RAB10, CYSRT1, TUBB2A, SPRR2A, SPRR3, LCN2, KRT6B, CRABP2, SLURP2, FAM25A, S100A7A, AQP3, DSP, SPRR1B, GJB2, SPINK5, GPR15LG, DSC2, S100A9, RAB25, LGALSL, DEFB1, CSTB, CSTA, METRNL, KLK10, SPRR2E, SLURP1, DBI, SBSN, MAL2, DSG1, SULT2B1, DYNLT3, KRT6C, S100P, CRCT1, S100A16, AKR1B10, NCCRP1, SPRR2G, IL1RN, CD24, MALL, KLK11, GJB6, LYPD3, CNFN, TGM1, KRT16, DMKN, KRT6A, PKP1, SLPI, S100A8, ABLIM1, KRT1, CLIC3, ANXA1, S100A14

Column: CAS-114-4732-s032.xlsx-C10_Cell-type_signatures-Unnamed_1
Caption: fetal lung squamous epithelial cells and fetal stomach squamous epithelial cells (Figure 2F, Table **S14**)  Table S14  Click here for additional data file
Genes (167): GPX2, LAD1, IFIT1, SPINK5, CD74, DYNLT3, NAGK, SFN, MAL2, SBSN, KRTDAP, KLK8, PRSS22, CALML3, GSN, CNFN, SERPINB4, LGALSL, KLK9, HLA-DPA1, FABP5, S100A11, LY6D, S100A12, GJB6, CLDN4, CD24, JUP, TUBB2A, EMP2, S100A7A, DSG1, SPRR2E, IRF7, IL36G, CTSD, AKR1B10, PPL, HLA-DRB1, TMEM54, HLA-E, DMKN, UPK3BL1, DSC2, RHOV, KLK13, LGALS7, IVL, MX1, APOBEC3A, CARHSP1, DHRS1, GJB2, CSTB, KRT10, CEBPB, SCEL, ATOX1, LCN2, KRT1, UBE2L6, GLTP, S100A8, TMEM40, SDCBP2, MX2, KLK11, TMPRSS11D, IFI6, ATP6V1G1, BBLN, RAB10, PDZK1IP1, PLGRKT, S100P, GBP6, LYPD3, TNFSF10, TACSTD2, SLURP2, HLA-DRB5, MALL, DEFB1, AQP3, CRABP2, EPSTI1, CLIC3, SPRR2D, SAMD9, TYMP, OAS1, PERP, S100A7, WARS1, IFIT3, SERPINB13, CALML5, PHLDA2, SERPINB3, TRIM22, S100A9, HLA-DPB1, TMEM50A, SPRR2A, GPR15LG, TMEM45A, OASL, CCND1, S100A16, CREG1, CYSRT1, PITX1, PI3, KRT6A, KLK7, SAA1, RHCG, ALDH3B2, GBP1, IFIH1, KLK5, GBP5, HLA-DRA, PGD, ID1, PYCARD, STAT1, ANKRD22, HLA-B, TGM1, RAB11A, CD82, RSAD2, KRT6C, ISG15, IFIT2, LGALS7B, VAMP8, MDK, KRT16, IFI27, DBI, KRT75, CSTA, DHCR7, MSRB1, SPRR1B, METRNL, HLA-C, KLK10, PLAAT4, MSMO1, ITM2B, ISG20, TMEM79, SULT2B1, TXN, KRT13, CXCL10, CXCL9, IFI44L, CTTN, IL1RN, RAB25, SLPI, KRT6B, CTNNBIP1

Column: CAS-114-4732-s032.xlsx-C12_Cell-type_signatures-Unnamed_1
Caption: fetal lung squamous epithelial cells and fetal stomach squamous epithelial cells (Figure 2F, Table **S14**)  Table S14  Click here for additional data file
Genes (105): SPTSSA, FAM162A, TGM1, KRT16, OVOL1, SERP1, GJB6, CSTA, YWHAQ, TMPRSS13, MALL, LY6D, H2BC4, DSP, CHMP1B, SH3BGRL3, DSG1, LDHA, SULT2B1, PPP1R3C, LDAF1, SPRR2A, MAPK13, ANXA1, CD24, SERPINB1, MAL2, KRTDAP, RALBP1, IDH2, BNIP3, KRT6B, S100A11, RAB10, CRABP2, CLIC3, S100A16, S100A14, RAB25, NIBAN2, PI3, TUBB3, CALM1, H2AC6, ALDH3B2, NDRG1, MKNK2, TUBB2A, CARHSP1, SBSN, LRATD1, METRNL, ID1, OSTF1, LAD1, PKP1, IGFL1, GLTP, EGLN3, ARLN, PERP, CITED4, SPRR1B, CDA, COXFA4L2, PRSS3, RAB11A, TMEM54, TPPP3, S100A7, SFN, HILPDA, FABP5, KRT6A, RAB31, KRT17, PGK1, SPRR2E, SLPI, RHCG, CTSL, CTNNBIP1, KRT6C, KRT1, IVL, SPRR2D, JUP, S100A6, VAPA, PPDPF, S100A8, DYNLL1, DYNLT3, EIF4EBP1, S100A12, SDCBP2, RHOV, DDIT4, S100A9, GSTP1, CSRP2, GPR15LG, CDKN2B, NRARP, TMEM265

Column: CAS-114-4732-s032.xlsx-C14_Cell-type_signatures-Unnamed_1
Caption: fetal lung squamous epithelial cells and fetal stomach squamous epithelial cells (Figure 2F, Table **S14**)  Table S14  Click here for additional data file
Genes (300): SYNE2, RSRP1, NECTIN1, PDIA4, COL27A1, ITGA6, FGFBP1, SDC1, PNN, ZFP36L1, CD46, TENM2, ARID1B, GLG1, COL7A1, ANO1, SYPL1, MT-CO1, HLA-C, JAG2, HSPA5, HLA-B, LRRC8A, VEGFA, COL16A1, PTGS2, MARK3, SEMA4B, HTRA1, MT-ND5, SULF2, ATP1B3, PNISR, MMP3, SETX, GANAB, CDK6, CKAP4, BSG, P4HB, IQGAP1, SLC2A1, CD109, EPHA2, CENPF, DSC2, ITGAV, MT-ND2, PDIA3, PDIA6, ADAM9, SLC3A2, GOLIM4, NFE2L1, RTN4, TAP1, SEC61A1, SERPINH1, FAT1, PARP14, SPTBN1, JAG1, AGRN, CTSB, CALR, DSG3, TAPBP, KANSL1, NRG1, PSAP, TAF1D, HACD2, GJA1, MED13L, PTHLH, HYOU1, VMP1, FN1, LGALS3BP, DSE, RND3, MT-ND4L, FUS, RBM25, DDR1, FZD6, IL1RAP, SRRM2, GOLGA8B, DUSP6, MTDH, LAPTM4A, CTNND1, ATP1A1, EIF4G1, CALU, CRIM1, DLG1, SERPINE1, PPP4R1, ITGA5, GRN, TANC2, ATP2B1, HNRNPH1, C1S, CA12, PTGFRN, ANKLE2, CCDC47, MYH9, ITGA3, CHD9, FLRT2, TNFSF10, SLC25A37, SQLE, FSTL3, SMG1, HSPH1, AHNAK, ATP13A3, LTBP1, PRKCSH, PLEC, EFNB1, WSB1, OGT, AMIGO2, HEPHL1, HSPA1B, IGFBP6, TM9SF2, APLP2, NKTR, LAMB1, ACKR3, TACSTD2, GOLGB1, FOSB, COL4A2, COL5A1, F11R, INHBA, ARGLU1, DSC3, MMP1, PLAU, B4GALT1, KTN1, IGF1R, IGSF3, RNF213, CD44, CXCL1, SEC63, SERPINE2, APP, GPC1, BCAM, ANKRD12, FLNB, CD81, TUG1, TMEM87A, HLA-F, SLC16A1, THOC2, DCBLD2, ERAP2, LAMA3, CD9, PMEPA1, EPPK1, SUN1, ARL6IP1, DSG2, HSP90B1, ADAM17, LAMP2, PLOD2, SON, EIF3A, ITGB1, TMED10, CLCA2, ASPH, FAM3C, IGF2R, LAMA5, LAMB3, TGFBI, RPN2, CANX, DST, AKAP9, NOP56, PHLDA1, EMP3, MMP10, LUC7L3, NPEPPS, DDX17, NFIA, PTPRK, ACTN1, PRRC2B, CDH1, SPEN, PTPRF, ERO1A, B2M, PTPRZ1, CDH3, AHNAK2, CSPG4, PLCG2, SLC38A2, N4BP2L2, MT-ND4, CCNL1, SEC62, SEMA3C, TPBG, RBM39, GPNMB, RDH11, NPTN, EGFR, LDLR, ATRX, PTGS1, CD47, SLC7A5, RRBP1, QSOX1, SLC16A3, GLS, LTB4R, HSPA1A, HLA-A, AREG, MMP13, RNF149, ITGA2, TMBIM6, MACF1, LAMC2, MMP14, CTSD, MET, ITGB6, PRRC2C, THBS1, ADM, PLXNB2, SPINT2, TNS4, TGOLN2, PHLDB2, SCAF11, NCOR1, ALCAM, CAV1, CLSTN1, DSP, FST, RCN2, SDC4, SPAG9, RPN1, PIEZO1, PRSS23, SLC38A1, TIMP3, RBPJ, GOLGA4, TNC, SLC20A1, CTSL, COL12A1, PRKDC, ZNF292, RNMT, F3, ATP2A2, EGR1, CLIP1, ITGB4, CCL5, COL17A1, SLC7A8, SPTAN1, PRNP, ANKRD11, POLR2J3, FAT2, DYNC1H1, FLNA, SRSF11

Column: CAS-114-4732-s032.xlsx-C15_Cell-type_signatures-Unnamed_1
Caption: fetal lung squamous epithelial cells and fetal stomach squamous epithelial cells (Figure 2F, Table **S14**)  Table S14  Click here for additional data file
Genes (136): ITGA6, SSR3, SPINT2, S100A2, IGFBP3, ITGAV, SCRN1, APLP2, FERMT1, CD99, ATP1B1, SDC1, CD63, HLA-C, SPCS2, BST2, MMP3, FTH1, GJB2, ITGA3, SPARC, AREG, MMP10, COL1A2, SERPINE1, LIMA1, ITM2B, HTRA1, COL4A1, GJB6, LAMP1, BGN, HLA-A, P4HA2, PERP, RTTN, B2M, LAMB3, ITGB1, TMED9, FN1, EFNB2, DNAH5, CLCA2, TNFRSF12A, HSPA5, MTDH, TIMP3, CYB5R1, PRDX5, ATP1B3, PLAU, F3, ACKR3, COL1A1, COL7A1, COL17A1, TPM1, IGFBP7, AMTN, P3H2, DAD1, BSG, PDIA3, MMP9, PPP1R14B, ANXA5, CALU, PRNP, TAF1D, CLSTN1, FLNA, MMP2, COL12A1, SH3PXD2A, LAPTM4A, PRSS23, CANX, DST, KLK5, JAG1, CD24, AHNAK, KRT19, CPA4, APP, SYT7, SEC62, RHOD, CD59, SERPINH1, PDPN, PTK7, PDIA6, SLC3A2, PMEPA1, DNAJC3, SEMA3C, MMP14, HSP90B1, PSAP, CD151, JUN, TNC, FLRT2, CDH13, SERPINE2, PTTG1IP, RTN4, COL6A1, AEBP1, CUL2, CTSV, AHNAK2, ARHGAP45, TPM2, LAMC2, LAMA3, GALNT2, COL4A2, MMP1, P4HB, FST, CAV2, SULF2, ENDOD1, CTSD, TENM2, NDUFC2, TGFBI, LMAN1, PANX1, THBS1, SLC7A5, GANAB, CAV1

Column: CAS-114-4732-s032.xlsx-C16_Cell-type_signatures-Unnamed_1
Caption: fetal lung squamous epithelial cells and fetal stomach squamous epithelial cells (Figure 2F, Table **S14**)  Table S14  Click here for additional data file
Genes (465): CSRNP2, HELZ2, DHRS9, ZFP36L2, H2AC6, IER3, UPF2, DNAJB6, RDH10, TNF, NUFIP2, MX2, KANSL1, GOLGB1, HBEGF, PPP1R15A, N4BP2L2, KDM2A, JMJD1C, KDM5A, KLK6, HSPA1A, KMT2C, LMO7, DIP2A, MUC1, GRHL1, FAM43A, TSPYL2, KRT80, TNFAIP3, ZNF431, NBEAL2, OASL, RNF213, EMP2, FAT1, RNF19A, PIEZO1, ARHGAP26, SLC71A2, SFPQ, ATP1B1, HDAC10, KDM7A, HMGCS1, KLHL15, INSIG1, GON4L, TLE4, ZNF644, ANKRD17, SP110, JUND, SYNE2, SAMD9L, HP1BP3, PROM2, ZFAND5, ZNF207, OTULIN, OFD1, AFDN, CLIC3, TMEM165, SPRR3, TTC39B, PNISR, LRRC8A, ELF3, STX16, TTC9, ARID1B, TOB1, SKIL, RBM25, IDS, CD55, CLIP1, DDX3X, BLTP1, EEIG1, IRF7, EGR3, CDK12, STARD5, NR4A1, ATOSA, GABRE, JUN, PRSS27, TMPRSS11D, SH3GLB2, DENND2C, LPAR6, RALGAPA1, IER5L, RBBP6, KLK13, SPINK5, FBXO32, BRD10, MCL1, PNN, MKNK2, EPHA2, SPEN, ZC3H12A, LUC7L3, SQSTM1, TRA2B, GADD45G, SRSF5, KDM4C, NEU1, MED29, SPG7, KRT23, MED13L, NRARP, POR, KMT2E, PLCG2, IFRD1, SGK1, PNRC1, KRT1, UBAP2, NEBL, B3GNT5, AFF4, RASD1, XAF1, GOLGA8A, DUOXA1, REL, HSPA2, CLK1, MT-CO1, AHNAK, LDLR, H4C8, HPGD, CTNND1, CFLAR, RNF39, ANKHD1, CCNL1, RSRC2, HIVEP1, IPPK, PCF11, KDM5B, IKZF1, S100A7, OGT, BTAF1, IFIH1, MPHOSPH8, HLA-DRA, KAT6A, ZNF117, SLC5A3, HNRNPH1, VPS13A, TNFAIP2, SQLE, TRIO, MYO6, GGA1, EHF, GADD45B, STAT2, HLA-E, CITED2, PRSS22, VEGFA, SLC20A1, APOL1, KLF6, GPT2, MX1, NADSYN1, MIDN, RNF149, RSAD2, DUOX2, CEBPB, PARP14, LYPD3, PPP1R15B, ANKRD11, STAT3, HEXIM1, AKAP9, H2BC9, HNRNPU, CDC42BPB, SERPINB13, IL1RN, C6orf132, SLC38A2, PRDM2, PRDM1, H2BC26, TSHZ2, FNBP1, TMEM79, RAF1, SON, NIPBL, SIRT7, CLDN7, KLK10, BRD1, NSUN6, CD274, EREG, UGCG, HLA-DRB5, ZKSCAN1, FOSB, POLR2A, GPCPD1, ITPKC, SRRM2, GBP2, KRT13, EPPK1, DNAJB1, NLRC5, GOLGA8B, TCF25, NXF1, KLF4, SAT1, BAZ2A, ATG2A, ZNFX1, MAP3K11, POLR2J3, BIRC3, BPTF, HSPA1B, TUG1, FUS, SETX, PI3, PPP6R2, NFKBIZ, DYNC1H1, PLK2, MXD1, YPEL5, ID2, JAK2, ZNF638, TJP2, ATP2A2, SPAG9, TFRC, ANKLE2, PLK3, DEDD2, PPL, ISG20, S100P, FNBP4, PTPN12, VMP1, FBXW7, TNFSF10, SERTAD1, NCOA3, CREBRF, OGA, BTG1, CD82, CBX4, PLA2G2F, FNIP1, BIRC6, GCC2, BTG2, FOSL2, LCN2, SPRR2B, TRIM56, THOC2, RNASE7, ASH1L, AKAP13, POU3F1, ATP6V0A1, PLAT, RBM6, TACSTD2, MAST4, TUT7, ATRX, HERPUD1, KCNK6, RSRP1, SDCBP2, PRSS8, NDRG2, TOB2, NUMA1, CYSRT1, ATG9B, ARIH1, ZC3HAV1, PRR14L, BRWD1, A2ML1, BICDL2, RNF145, IFI44L, S100A7A, SOCS3, ZNF217, SPTAN1, EIF4A2, SMG6, YME1L1, MARCKSL1, EPS8L1, DNAJA4, ZFC3H1, BCL11B, DDX60L, PHACTR4, H2BC8, CDKN1C, PPFIA1, CHD2, LRP10, NMRK1, FOXP1, NCCRP1, HES1, KLK11, MAFF, H2AC11, SCO2, GPBP1, ADM, SPRR2D, COL27A1, GPRC5A, PNKP, RBM39, RORA, POLG2, TMEM45A, SAMD9, ERV3-1, EPC1, RRBP1, NFKBIA, RALGDS, IL4R, CD46, CD74, USP34, WAC, DUSP5, HSPA6, EVPL, PPP1R10, SREBF1, HSPH1, CLU, GBP5, RBM47, SLC28A3, RAB11FIP1, ANGPTL4, CHD4, ITSN2, NECTIN2, DUOX1, CHD9, ARAP2, DLG1, UTRN, ALDH1A3, CEACAM6, NPEPPS, ERBB3, ARID4B, BACH1, BORCS5, LAP3, GTPBP1, PRP4K, PLAUR, CLDN4, APOBEC3A, KRT4, ZBTB7A, MUC4, ADGRF1, TRIM22, NR4A2, ZNF292, ZDHHC21, MAB21L4, IRF1, RHCG, IER5, CEACAM5, IL36G, KDM6B, CYLD, SOCS1, NFAT5, CCNL2, CHD7, SBSN, DDX17, PRRC2C, GLUL, TMPRSS11E, KLK7, SMG1, ERN1, NECTIN4, SCEL, EGR1, CPA4, SVIL, IRF3, ARGLU1, S100A12, INTS6, CNFN, CDKN2B, VPS13C, MBD5, PDZK1IP1, MAFB, AAK1, MYCBP2, WSB1, IER2, NABP1, RND3, CPEB4, ODF2L, SUSD6, CALML5, SPRR2E, ANKRD12, EMP1, CSKMT, BRD2, SLC6A14, MACF1, ZFP36, CHD8, BDP1, ANKRD36C, SCNN1A, RESF1
